Paper: PMC13510395
Gene lists read by software from the paper's tables and supplementary files (Rummagene). Names were converted to human gene symbols, whatever the organism studied; row order is not kept.

Column: v1.xml-Table_1-Gene
Genes (16): KIF26A KIF21A KIF14 KIF21B KIF23 KIF7 KIF5A KIF5C KLC2 KIF1B KIF5B KIF1A KIF4A KIF16B KIF2A KIF15
